Paper: PMC5816894
Gene lists read by software from the paper's tables and supplementary files (Rummagene). Names were converted to human gene symbols, whatever the organism studied; row order is not kept.

Column: BMRI2018-1582173.nxml--Gene_symbol; BMRI2018-1582173.nxml--Gene_name
Caption: were identified as differentiating, but none of them showed any connection with differentiating mRNAs (**Table 5**)  The miRNA microarray analysis of NHDF cells treated with adalimumab versus control groupEDNRAADADIAPH1EDN1HRH1HNMTVAMP2
Genes (12): ADA DIAPH1 DRD2 EDN1 EDNRA GABRA1 HNMT HRH1 LYN SLC22A3 SNX4 VAMP2

Column: BMRI2018-1582173.nxml--Gene
Genes (7): ADA DIAPH1 EDN1 EDNRA HNMT HRH1 VAMP2
